Gene lists read by software from the paper's tables and supplementary files (Rummagene). Names were converted to human gene symbols, whatever the organism studied; row order is not kept.

Genes (152): AHRR H6PD F5 HTR2A TXNL1 ALOX5 PIK3CG LRRK1 DPP10 UCP2 CIMAP1C COL1A2 ATP9B SLC35D2 LDLR COL15A1 PRKAG2 THBS1 SLC17A4 NOS3 FGB ESR1 NPR1 VEPH1 CDH13 CX3CL1 MMP3 PLPP3 ZFAND5 ADIPOQ PON2 MCC LTA4H GOLPH3L KANK2 PLA2G7 ADD1 CCR5 TGFB2 SERGEF CMTM6 APOB ABI3BP ZNF703 RP1 CYBA COL23A1 PLCB1 TMEM132B BCL2 FASTKD2 OTOGL ADRB3 CSMD1 IL6 SCN10A APOC1 JAG1 TUSC3 MAP3K8 MTCL1 DSCAM CCL2 PLAT BICRAL CERS6 NALF1 TRAF1 PRP4K NOS1 MBL2 ASIC2 RYR3 AOAH SCNN1B RYR2 IL1B OLFM3 CX3CR1 MYB TMCO5A AGTR1 MTHFR PINX1 ITGB3 CXCL12 HBS1L ADAMTS7 LYN CAPN10 SOX17 ASB10 APOC3 TRPM1 PCSK2 SHLD1 PPARGC1B OAZ1 CSTPP1 SPTY2D1 AGT C12orf75 GPX1 EXOC4 PPM1H GRHL2 TLR4 PDE4D APOE CAVIN3 COL4A2 TNFRSF11B ARG1 SH3GL2 LEPR HEPHL1 CETP CCDC71L AJUBA PON1 TMPRSS2 MARK4 IL6R ACOXL BTC HDAC4 EFNA5 CCDC88C SELP CDKAL1 EXOC3L2 SYNJ2 PCK1 TNFRSF1A CD55 HDAC9 FOXN3 ATP2B1 MCM5 CACNA2D3 CKM ZHX2 ERLIN2 ADAM19 PRIMA1 AFF1 CSPG4 COL11A1 PLXNA4 TMEM38B PPARG NRG1
Column: pone.0188725.s007.xlsx-common_CIMT_SNPs-Unnamed_4
Caption: **S6 Table**  List of SNPs previously significantly associated with cCIMT in candidate gene, genome-wide association or meta-analysis studies*.*Publications before the year 2004 are represented in two reviews by Manolio TA 2004 and Pollex RL 2006. Two or more publications are referenced for some SNPs. Several SNP or gene associations were common across studies but are only presented once in the table. Publications in bold were the only studies that included a HIV-positive population.(XLSX)  Click here for additional data file

Paper: PMC5714351
